Paper: PMC12848645
Gene lists read by software from the paper's tables and supplementary files (Rummagene). Names were converted to human gene symbols, whatever the organism studied; row order is not kept.

Column: JOCD-25-e70640-s001.docx-2-Gene_Name; JOCD-25-e70640-s001.docx-4-Protein_Name
Genes (12): SELE, MMP2, VCAM1, PTPRC, MAPK14, PTGS2, ESR1, ICAM1, MMP1, EGFR, MAPK8, MMP9
